Gene lists read by software from the paper's tables and supplementary files (Rummagene). Names were converted to human gene symbols, whatever the organism studied; row order is not kept.

Genes (644): THG1L, DDX23, ETV4, ABHD4, ADCK5, NDUFB9, ARF5, CCNI, GTF3C3, NELFB, WWC1, L2HGDH, BTRC, BSCL2, SEC11C, BUD13, CDK11B, NPM1, SSBP4, DOT1L, DGKD, SDHC, CYSTM1, DCBLD1, GTF2H3, TSPAN9, TMEM69, AHCYL1, ARPC1B, NARF, RP9, ACO2, DNAJB2, PCF11, NUP107, EDF1, GABRD, ARF1, UFM1, OGDH, XRCC5, MLLT10, PTPMT1, SMG5, ZCCHC9, PAXIP1, GLI4, RBL1, TELO2, RAB5B, CDC23, RIOK2, MMACHC, JAGN1, COMMD9, REPS1, MEPCE, SPAG9, NF2, PLAU, MRPS6, SRSF9, EIF3C, DDX46, BORA, PAF1, OSMR, TPMT, NVL, ING5, CD83, TSPYL2, NFYB, TRAPPC11, RMND1, CHORDC1, LDB1, UQCRB, DR1, THUMPD3, YWHAG, CENPM, AGFG1, ENDOV, LUC7L2, NFIC, VDAC1, PRDM4, TYK2, NCAPG, ZBTB11, GAPVD1, CMIP, BRAT1, DHX29, RIPK2, CCT7, TP53BP1, MCTP2, CUL1, IRF5, E2F5, NXT1, CPSF6, KLF5, PACSIN3, CETN2, SYTL2, CREBBP, PSMD7, FUBP1, PELO, GPATCH4, OTULIN, PDE12, USP7, ATAT1, OSBPL1A, PRRC2A, TXLNG, NEU3, ATXN7L3, SFR1, TRRAP, RPL18, ADK, CCDC68, CWF19L1, RELL2, NPM3, PUS3, RIOK3, PRRC2C, MOAP1, GMPS, SLC67A2, EEIG2, TTI2, CENPQ, STAU2, CEP70, TMA7, EIF5, XPO7, RGPD6, SETD5, CALM2, SLC35H1, UBXN6, FAM120A, UBE2I, PRPF18, LDHB, MUS81, FLYWCH2, GNB1L, PHF14, FAM81A, CLK1, CYBA, DDX51, TADA3, TMEM59, FIRRM, SSB, RANBP9, ST3GAL2, ZNF740, MAP4K5, NME2, DDX20, DRAP1, CNP, CDC40, FAM91A1, SLC7A6, PAK1IP1, SERGEF, SBF1, NUB1, MBIP, CEP89, RAD23B, MED12, WDR62, FAM50A, RNF220, NDUFB1, SRSF10, MRI1, SCAF11, RMI2, CES2, SLC12A6, SETD3, RPL36, FAN1, FASTKD2, TCEAL8, LSM5, CALM3, PDP1, DOHH, EIF5A2, POLH, CDC73, HDDC2, TAF12, CCNDBP1, STYXL1, SUPT4H1, EDC4, UBE2E2, ZC3H14, ARHGEF19, TTI1, BANP, CLNS1A, TPRA1, FAT1, MRPS18C, RAPH1, EIF5B, RNFT2, TEX2, SEC23B, LAS1L, IST1, STK38, CCT6A, ANXA3, TEX10, SECISBP2, GINS2, JOSD2, BARD1, EFNA3, POP4, USP10, SRGAP2B, ZSCAN25, VPS13B, QSER1, HERC6, LRRC40, ARHGAP27, ZNF592, ALKBH1, CCT2, TRMU, CHEK2, TEX264, STRAP, SGF29, PSTPIP2, PFDN5, TIMM44, PWP1, LSG1, MSANTD3, SLC27A3, SHKBP1, UPF1, PPP2R5D, PPM1G, TPD52L2, AXIN2, DYM, LPP, IRF2, GTF3A, TAF1C, HEXIM1, DAP, MON2, COX16, ATXN2, TUBB4B, ATP6AP2, DDX18, CCT4, ZC3H18, P2RX4, FAM217B, MAU2, SMARCB1, UBAP2L, DCTN1, SUPT20H, CBX3, TRAIP, HDHD2, MRPL40, PNRC2, CCDC88A, RPA2, SIRPA, DENND1A, SERBP1, TAF2, GSPT1, GJB2, GEMIN6, RBM33, DYRK1A, RFC1, HSPE1, MRPL49, PGPEP1, DDX31, LSM14A, EIF4A1, KCTD5, ELF2, TSLIG3C, EHBP1, SEC63, TTC14, RAB11FIP4, TXNDC17, SFSWAP, MST1R, SDHD, GPN2, NKIRAS2, CYB5B, TRPM2, HDGF, IMPDH2, FRAS1, MAF1, BCAT2, SPRTN, CBLL1, CACUL1, TP53I11, QRICH1, WTAP, MPZL2, ATPAF1, POLK, MRPS10, FLNC, ATP6AP1, GPI, PRCC, TBC1D5, TDRD3, MCCC1, ABCE1, SUB1, COG8, PPHLN1, DUT, ACAP3, ZNF609, USP37, FBL, NFIX, LETM1, PPIH, NRDE2, RIF1, EIF1B, MSH2, PTGES3, VHL, RPS24, MRPL46, SLC1A5, CDC42EP1, COPS8, FAM171A2, ANKRD28, TRAPPC13, POU2F1, CCAR2, EIF2AK1, EIF3I, AP5Z1, RPL35A, PURA, NUP50, TEAD4, UTP14A, BTAF1, HNRNPD, RPL11, ANKRD13D, PRKX, GTF2H5, RIGI, TSC2, PABPC4, TMEM183A, DDX19A, ATP13A2, TCF3, SLBP, SURF6, IFT22, COA6, HMBOX1, AKT1S1, RXRB, SLX1A, EDC3, PAQR4, MPHOSPH8, POMGNT1, HNRNPC, UBE2Z, SUPT5H, TIMM13, SNRNP200, RPL39, MOB1A, TGM2, CCDC137, AAMP, TINAGL1, ZNF503, SETX, COQ6, UBXN2A, FANCM, CMTR1, MIS18A, CHAF1B, RBL2, CDCA5, MAPK14, FBXW5, DPH3, THAP3, S100A6, SPTY2D1, FAAP20, ZNF100, SIPA1, CLMB, ZNG1B, MTPAP, SLC16A6, CASC3, NT5C, MRPS14, RBM12B, BMAL2, ZFP36, RBM48, SLC2A1, FANCD2, FAS, IER5, ZDHHC23, TCP1, SLC16A5, PRPS2, ITPRIP, TMEM52, DHX37, ZNF638, ITPA, ZNF518B, TAF11, ORC4, NFKB1, TRMT10A, RPS6, RRP15, CTNNA1, PIGO, PPM1F, DHFR, RBM15, CFAP36, LLGL2, WWOX, MAP3K13, YEATS2, DNAAF10, TAF10, TBP, DNAJC11, ELMO3, INPP4A, CCDC50, DCP2, PPP2R1A, SMC3, SYF2, COQ5, DCPH1, WRAP53, HS6ST2, CEP44, RTKN, EIF2AK4, PSMC3IP, VOPP1, SLC46A1, ST6GAL1, PSMC3, OPA1, DUS4L, CLIP4, C11orf24, MORC2, POLR2H, GPHRB, ENGASE, PDIK1L, YTHDF2, PDZD8, RYBP, WDR4, SRF, TGFBRAP1, VEGFA, STX18, MED15, BLM, KBTBD6, PABPN1, KBTBD2, SERPINH1, MED4, USE1, DNTTIP2, CENPT, CHEK1, SLC9D1, NUDT2, VAV2, G3BP1, PDF, USP15, NR1D2, NUBP2, MPV17, EIF3CL, ASF1B, FAM20B, MRPL52, SDE2, FUT8, CLPX, AIFM1, TNFSF12, PSMD4, SMPD4, CPAP, TAF5L, ATN1, RHOA, FTH1, NOP10, MED21, GNPTAB, PLEKHF2, DCP1A, CHD4, DDX6, TRNP1, CBX5, FBXW11, WBP1L, NAA20, DDB2, FXR2, EIF4A3, TAF6L, UXT, TRIM27, MRS2, TADA1, LARP4B, IPO11, WFS1, CNOT1, NUDT15, RBM34, DCAF15, BTN2A2, CCDC174, ZZZ3, MTFR1, NUDT16, NR2C2AP, SPG7, DSG2, RGS10, HTATSF1, TMEM237, RSF1, PPP1CA, CCT3, HOXB7, TSLIG3B, TBC1D30, KLHL21, TRIM26, KIF1C, RPL36AL, CUL4B, PDS5A, SNRPA, KIAA0586, RUVBL2, REV3L, PTPRG, RPS18, LRPPRC, TRIM56, TPX2, FANCG, ZNF598, ATXN10, UBXN2B, SMG6, EED, YIPF3, CCNYL1, MPRIP, MAN1A2, TMEM143, ZNF7, ERLIN2, ACADSB, WRN, CAPN10, RNASEK, PAPSS2, RPGRIP1L, CENPH, NDUFA6, SAFB, UBE2M, SMIM7, INTS10, SURF1, C1orf216, TMEM43
Column: 13100_2025_386_MOESM5_ESM.xlsx-ORF1p_negative_regulators-Gene

Genes (398): KRT7, SNX22, ZNF749, CENPT, PRKAR2B, TMED8, SLC35C1, SLC25A29, SEMA4D, TRIM37, RBL2, ABCC2, AK4, CNOT11, RTF1, SLC30A3, SEC16A, LARP1, LDLR, KIAA0586, NME2, CDK14, ERBB3, SAP30, DFFA, SEC14L2, TMEM43, IGF2BP2, DCLRE1C, NIPA2, NCAPG, CABIN1, NOTCH1, CLK3, SMG6, OSMR, PRPF3, EMC2, PRKAR2A, MAPK8, SET, RNF220, RAB10, COG3, GNL3L, NDUFB10, CNP, CAMSAP2, IRF2, UBXN11, YAP1, TCF7L2, AKT1S1, CDC50A, TSEN34, TCF12, PUM1, CRABP2, AMMECR1L, MRPS31, CYSTM1, PIK3C3, ADPRHL1, SLC67A2, SLC2A8, CPEB4, MRFAP1L1, EHBP1L1, TRIM68, ATP6V0A2, OLFM2, LIPA, PROCR, SHARPIN, TMLHE, SASS6, GK5, FNBP1, LIMCH1, EXOSC1, SKA3, ATOSB, BTF3, MCCC2, ENGASE, NDUFA8, CNPY2, CENPC, DERA, ANKRD13B, TJP3, MEA1, ARHGAP27, SMPD4, PEX1, RPL22, BUD13, YTHDF2, CHORDC1, AP3B1, MFGE8, TAF1D, APLP1, SLC39A6, RAB27A, NOTCH3, CBL, BCAT2, NARS2, MTHFD1L, CUX1, FARP2, COBL, ZNF101, E4F1, KIF20A, SERF2, RNF4, VAV2, PAK1IP1, AIFM2, TREX2, ZNF696, CLIP4, IDI1, PSMD4, CLIC1, TEAD1, VPS8, KAT7, PSTPIP2, NFIA, SERGEF, RMND1, CREB3, DTNBP1, AIMP2, TSC22D4, CFL1, SMYD3, GOPC, LSM6, TINAGL1, MAP4K3, CAMK1, DRC8, ZFPL1, ATF7, FAR1, COMMD9, EMC7, FAM114A2, ZNF609, PPP1R13L, RRN3, MUC3A, ZBTB11, PFN1, STAU2, AFF1, POP4, OSBPL2, FUT8, MMGT1, BTBD2, GCH1, DVL1, DCUN1D5, NADSYN1, CDK19, MLF2, ACP6, PCSK9, CBX5, PATL1, ARHGEF16, PPP1R15A, SIL1, TREX1, PDXP, POLR2H, TMEM170A, DDX60L, SAMHD1, ILF2, SLC17A5, CORO1C, TAF8, PTPN4, HSPB1, PCCA, CDS2, ZNF205, RBM38, ZDHHC23, ANAPC15, GTPBP1, CLPX, NIPBL, ADO, RIOK2, BDNF, SIRT5, TMEM132A, CPSF7, S100A16, CKAP2, PRKX, ABCB9, TDRD3, ZNF746, NAPG, LRRC42, CNPPD1, MACROD1, FDPS, SOCS4, AEBP2, SRI, ZFP64, POLA1, TRIM56, ATAD3A, KDM1A, MPV17, ANKRD40, ARPC1A, ATF2, CPOX, EDF1, BTN2A1, PHF1, TRNT1, CENPA, SMG8, CREBL2, MTA2, SSR1, CCT7, DHX29, UMPS, ALYREF, RTTN, DDX3X, DOC2A, RBMX2, TCF3, BCLAF1, MAN1A1, TMA16, SIM2, MRPL33, NAA16, NFIL3, ORAI1, RILPL1, PSEN1, BAG2, ANAPC11, VPS4B, GPX8, HAGHL, CBR4, DESI1, POFUT1, SUPT5H, SRC, SLC25A3, AKAP10, CDC42EP4, CNTD1, KCNAB2, FIS1, PRKAG1, HPS3, ADNP, JOSD2, SPPL3, ATF3, PCBD1, UBA3, THUMPD3, TBCC, TNIP1, GPATCH4, ZNF316, ATF6, MFSD11, PURA, CEP250, TOB1, SNRNP40, NPIPB5, PPP1R9B, EME1, SPOPL, PELO, LLGL2, CSRNP2, PTBP1, HGS, SPEG, FADS3, RBMXL1, WDR44, HLA-F, MIEF1, EPPK1, GGA2, RFX7, ZNRF1, CERS5, MYL6, USP9X, ARPC4, SLC25A25, TP53I11, NDC1, GLUL, ARHGAP11B, PINK1, CLCN2, VPS35, RUMY4, TRIM8, EYA3, TAPBP, STT3A, FERMT2, PITPNM1, NVL, CHD4, CREB1, IFIH1, BTBD1, RBM6, ARID1A, PIF1, GIN1, ARPC3, SRRT, CPVL, ACBD3, ARHGEF19, TXNL1, AP2S1, WDR76, TOR1AIP2, KATNBL1, ABHD4, FAM120A, RABEP1, FGF19, RIGI, TMEM167B, CDK11B, PKIB, MAPK14, NEIL2, INTS6, ZNF277, RFK, PEX2, BBS9, NUP85, JMJD4, GNA11, THAP3, CIC, OSR2, UNC119, UNG, FBL, CDKN2D, CDC6, CMPK1, NFX1, EXO1, ZBED11, RNF14, ELMOD2, PARP6, TRIM13, PPP1R16A, TSPAN18, PRSS3, TEX261, PTRH2, TP73, HTATSF1, USP54, PPP1R15B, XPC, GDF15, CTBP1, GET4, ZCCHC9, ZNF45
Column: 13100_2025_386_MOESM5_ESM.xlsx-ORF1p_positive_regulator-Gene

Genes (93): BBC3, LLGL2, TRA2A, SNX22, VAMP8, EGR1, UBE3A, UBE3B, PRPF19, DENND2D, PSMA3, NSMF, FECH, ACP1, HTATIP2, PSMB6, PIAS2, HINT2, TTC9C, EMP2, SH3BP2, TRADD, ESF1, UBR1, TTC7A, RCHY1, ZNF57, PYCR1, ATM, CASP6, NUP42, RRAGB, HSD17B7, PSME1, MNAT1, PIGT, ZSCAN32, PITX2, BRCA2, MUL1, DCUN1D5, MICOS13, MRPL30, RTN4RL2, UROS, BTBD10, MOB1A, NUFIP1, STK11, PSMC3, PSMD6, MSANTD2, SKP1, TAF9, TMC5, CCDC32, HUS1, CACUL1, RNF7, DHRS4, SIAH1, UBE2Z, UBE2L6, TREX1, HSD17B1, PSMA4, ZNHIT6, TMEM87B, CASP8, VPS35, RABEP1, SYNJ1, RAP1GAP2, PECR, JADE2, ARF5, PARVA, FIGNL1, UBE2R2, MAPK14, GPHRB, ZNHIT3, HLTF, MDM2, TMEM109, VAMP7, MID1, TMEM52, CNPY2, S100A6, SPPL2A, SRC, KLHL9
Column: 13100_2025_386_MOESM5_ESM.xlsx-ORF2p_negative_regulator-Gene

Genes (415): MGAT1, GTSF1, PTGES2, RAB40B, ASPH, SLC25A14, OTULIN, KIAA0753, SERPING1, AK4, PSMD10, KAT7, LRRC57, ZNF664, CBL, SCYL3, MTFR1, WDFY1, ASXL1, RSU1, TTC13, STRADB, RBL1, MSMO1, DPM2, EHBP1, ACAP3, ZFYVE26, SPTSSA, SLC16A1, ADNP, FKTN, SLC39A3, POMP, METTL15, WIPI1, HELLS, EPB41L1, COMMD4, ADCY3, FLYWCH1, GOLGA3, BRI3, NDUFAF6, API5, BCL2L13, HELQ, RALGPS2, KIF14, NDUFA10, SART1, ATP6V1C2, PHTF1, KDM3B, NCOA2, PCSK7, TNPO2, ARHGEF19, ARHGAP35, PHF19, KGD4, RWDD3, APEH, UBALD1, HID1, AMBRA1, CHRNA7, TMEM63B, CORO1C, EAPP, SHC1, FGF19, PAXIP1, AZIN1, VPS41, TAF4B, NPHP1, USF2, HSBP1L1, DUSP2, EIF1, CAMK1, GALNT6, MDH1, DNAJA4, MARK2, BTRC, KLF6, AGO3, SPOPL, AP1M1, DUS2, RAD17, ARID4B, MIPOL1, ARHGAP42, MOK, CKAP2L, ZDHHC7, GPAT2, AK3, ZKSCAN2, MRPL1, MISO1, REEP2, UBXN6, GATAD1, LARP1, MIDN, WDR91, IP6K1, POLE3, ERLIN1, SOS2, GADD45A, PIGC, DAP, HMBOX1, C1GALT1, ATAD3A, GTF2H5, CEP44, PSPC1, PIK3R4, SEC24C, CLN3, ZNF592, VAT1, FERMT2, SYNCRIP, ACADM, NABP2, CCDC25, GCLM, TSLIG3C, SMIM7, DYNC2LI1, MGAT5, EPCAM, UPP1, TMOD3, ZNF219, DTD1, TRMT10A, PPP1R12A, PDF, ATPAF1, SHROOM1, CEBPB, TEAD1, SPAG9, KIF1C, ZCCHC3, GLT8D1, NUDT16, AP1S2, PARP9, SRSF8, HSD17B4, ADM, TMLHE, SYNJ2BP, RBM6, RAB1A, NRBP2, SNX24, BET1, APIP, RAB21, URGCP-MRPS24, PHF12, REXO4, PDCD4, GDE1, NDUFA6, NR2C1, BSCL2, MUTYH, PDHB, DRG1, ZCCHC7, SKIC2, ZC3H11A, TBCK, PLEKHM1, FDX1, ARL6IP6, ARID1A, TRIM8, PON3, TUBB2B, NKTR, SPOP, AMMECR1L, CLK1, CCNT2, FIRRM, RASA4, SPINT1, TGFB1I1, CTNNA1, KRT15, FIS1, KICS2, PROS1, BCKDHB, WDR76, LAPTM4B, AXIN2, ITGA5, CBLC, SMG8, C2orf69, ZNF138, MPI, F11R, ETFB, PGLS, NSMCE1, MCEE, ARF6, XRN1, USP1, BOLA1, STX10, IL10RB, RAD54L, RPRD2, IFIT5, TEX261, DPP3, ANKRD50, SDHAF1, HPS1, BMAL2, HOXB8, NPHP4, YIPF3, ZNF280D, MDH2, FAM120A, DNAJC12, PIGY, PIP5K1A, ANKRD40, FGFR1OP2, SSH2, UBXN1, HOXB6, KAT6A, ACAA2, CNPPD1, RANBP9, DERL1, UBL7, MRFAP1L1, MAN2B1, MND1, TJAP1, CEP170, FASTKD1, FAM24B, RP9, TFPI, TRMT10B, CCNYL1, TGFBR2, RGS6, SLC10A3, RBM5, PHF3, RCE1, PALB2, BCL2L12, NCOA5, VEGFA, STYX, FAIM, SLC16A3, FRAS1, TCOF1, FADD, GALK1, ERLEC1, SERAC1, CTBP2, OAZ1, PXMP2, CLCN3, TTC21B, PUS3, UGCG, XRCC1, COQ10A, TVP23B, SERF2, PET100, NAAA, NUDT15, PBK, TEN1, JCHAIN, MMACHC, MYNN, GGNBP2, SP1, KNSTRN, ITPA, SLC27A2, TIPRL, CCNI, NDUFS4, DDX31, RPS6KB1, SLC35A5, ZNF343, ASPSCR1, CNOT11, TMCO6, ZNF282, ACTR5, THUMPD1, COPS7B, EXO1, PEX11B, RUNDC3B, BRD8, KLHDC4, PIAS4, KMT2A, DOCK1, DHRS4, BIRC2, RRAGD, WLS, FASTKD2, MAPKAPK3, STRIP1, CDH3, SERBP1, NKIRAS1, RIC8B, CIT, PCBD1, SMIM20, CKAP2, RPS4Y1, RAB5B, GOLT1B, COMMD3, ARF1, EZR, LRRC41, CTSH, ORMDL2, IER5L, SPSB2, PFN2, ATAD1, LANCL1, PLXNA1, SEC14L2, KIF20B, NSRP1, PDZD8, KPNA4, FBXO5, LRRCC1, GABARAP, WDR44, NDRG3, CPOX, GTF3C2, ZNF507, VPS13B, KCTD18, PTP4A3, ACOX2, SERTAD1, FBXO30, ARHGEF16, QRICH1, METAP1, GLMP, SNTB2, DYNLL1, SLTM, MYCBP, FLNC, PARK7, ANKEF1, ZNF76, MFSD11, RPS6KA3, SNX1, BNIP2, CRLF3, CDADC1, SAMD13, DDRGK1, CCDC142, IL6ST, TMEM147, PPIB, NDUFAF4, TACO1, TNRC6A, PRKCA, TMSB10, SNX17, PPOX, E2F6, RTKN, WRAP73, UNC119B
Column: 13100_2025_386_MOESM5_ESM.xlsx-ORF2p_lethality_regulator-Gene

Genes (1489): DNAJA4, ZFP64, KLF5, MPRIP, PIF1, DHFR, SLC25A29, KLHDC4, FANCA, CCT7, KCNAB2, COPS7B, CDKN1B, CDC42EP4, RPRD2, LSM5, SRRT, ZNF101, GTSF1, EIF5, TRIM37, ATP6AP1, PAPSS2, MYCBP, TPRA1, EZR, KIF1C, UFM1, COMMD9, MOB1A, MCCC2, CMIP, CREB1, PHF19, KCTD5, WDFY1, NPHP4, IER5L, DNAAF10, SLC2A8, CBX3, DHX9, PSMD10, XPC, ZNF45, DUS2, SLX1A, LPP, SRSF9, MAN1A1, CDK14, BTBD1, SIL1, SLC67A2, ERLIN2, BTAF1, DNAJC11, NFYB, GJB2, ATM, KIF20B, RPA2, RBM34, PURA, ADK, USE1, CMPK1, EEIG2, CREB3, RIPK2, CRABP2, REXO4, SIRT7, CBLL1, MAK16, CLN3, E2F6, MAP4K5, E2F5, DCLRE1C, NUDT2, ABCC2, PIK3C3, BCL2L13, IER5, SMPD4, PIK3R2, SRSF1, NOP10, CEP70, ZNF696, HOXB8, ILF3, BET1, CLK3, PELO, TMLHE, CCDC68, KICS2, TJP3, DDX5, FAM81A, ZNF57, EMC2, PTPMT1, ABCB9, EIF3I, BAG2, FADS3, SLC25A25, HMBOX1, PHF14, WDR76, TIMM13, RHOA, PATL1, TBCK, NDC1, NIPA2, PRRC2C, SEC11C, GDF15, RAB5B, YTHDF2, MUL1, ERCC5, GCLM, CNTD1, ETFB, SEC14L2, RBM6, ACADSB, IGF2BP3, POLH, SOS2, ZCCHC7, CCAR2, NFIL3, GPN2, CENPA, NSMF, CRLF3, ZNF219, CBL, LRRCC1, SRF, PWP1, TAF6L, ZNF518B, NUP50, PEX11B, LARP1, PON3, TBC1D5, PDS5A, FBXO30, EDC3, RPGRIP1L, TCOF1, RNFT2, MUC3A, RUVBL2, PIP5K1A, VPS41, AP3B1, RBMX2, PARK7, MICOS13, RTF1, CAMK1, RAB21, TMEM87B, MIPOL1, RFC1, LIMCH1, TMEM143, AGO3, SH3BP2, SDHD, SAMHD1, TDRD3, DCP1A, SF3B1, NKIRAS2, DDX46, PPP1R16A, UQCRB, CTBP1, EMP2, NUFIP1, ZNF282, SHC1, DTNBP1, TOB1, TTC7A, ATXN7L3, MTFR1, KPNA4, XPO7, COBL, MID1, TMEM183A, VDAC1, MAN1A2, ZNF746, MATR3, LLGL2, GGA2, PPM1F, JAGN1, ERLEC1, GALK1, ZNF277, DDX19A, SAFB, PCSK9, CLPX, RPS6KB1, MUS81, PSMD7, CDK19, TSPAN18, UTP14A, UNC119B, TOR1AIP2, MRPS6, PIGC, PCSK7, LRRC42, WWC1, TNFSF12, THG1L, RPL8, UBA3, MEPCE, KIFAP3, FNBP1, KRT15, FGF19, PTPN4, FXR2, L2HGDH, PINK1, PRPF19, SRGAP2B, RBMX, TAF2, RAD54L, OSR2, WWOX, SIPA1, AK3, ANAPC11, DCBLD1, MPI, TOP3B, USF2, WTAP, TP53I11, UPP1, COMMD4, INTS10, LETM1, EPB41L1, ARID1A, ADCY3, DDX17, MTHFD1L, FAM171A2, ABHD4, FARP2, CDS2, RPL39, RBM38, FBL, RWDD3, HNRNPAB, VAT1, SIRPA, ZNF609, RALGPS2, ATPAF1, TP53, TAF5L, PHF3, EMC7, UROS, NDUFS4, NEIL2, HNRNPA1, HNRNPD, NXT1, CYBA, PUM2, XPA, TRMU, ADPRHL1, PPP2R1A, DUT, LARP4B, ATXN10, TEX2, ZCCHC3, ST3GAL2, PGPEP1, RBM15, SLC16A3, LDLR, COG3, HSPB1, TXLNG, TIPRL, MRFAP1L1, TTC14, MED21, ELMOD2, DYM, SPRTN, SNRNP70, MAP4K3, TRIM8, DOC2A, NCOR1, MSANTD2, CCHCR1, SPEG, ZSCAN25, NCOA5, PCCA, NFIA, ITPRIP, PPHLN1, NR2F6, SURF1, SLC9D1, SSB, PNRC2, SYNJ1, NIPBL, BBC3, SLC46A1, KDM3B, UBXN2B, PRKAG1, HDDC2, FAIM, ATXN2, RAB27A, PUM1, AP5Z1, UBALD1, DDB2, ADCK5, TP73, NFKB1, TRIM13, EIF5B, ASXL1, TBC1D4, RPS6KA3, DCPH1, TMA16, NDUFAF2, HINT2, ARHGAP11B, ELF2, TGFB1I1, PIGO, CAMSAP2, UBE3B, TEX264, IMPDH2, ZZZ3, TRMT10B, NABP2, SHROOM1, FAM50A, TTI1, POP4, EIF1B, CDC6, STYX, CDK11B, SEC16A, ATAD1, GATAD1, AMMECR1L, IP6K1, BNIP2, MAU2, PTP4A3, SPPL2A, MLLT10, RCE1, TUT4, DDX60L, CLK1, DNAJB2, AZIN1, UBE2I, OSMR, FAM24B, NSMCE1, DCTN1, DRC8, RSU1, NEDD8, SUPT20H, TMEM167B, CBX5, CCDC50, JCHAIN, VEGFA, ALYREF, TPMT, MFGE8, TP53BP1, OGDH, RP9, ZFP36, ING5, NME2, SET, IFIT5, NDUFB10, NDRG3, TBCC, ACP1, HS6ST2, DDX23, NDUFB1, STYXL1, LDB1, ATF7, LIPA, ABCE1, PPP1R15B, BRI3, MAN2B1, TAF10, SNRNP200, LANCL1, METAP1, AAMP, NPM3, NOTCH3, NAAA, FAM217B, ZBTB11, SIM2, AKAP10, FLYWCH2, ERLIN1, SMYD3, DCP2, PSMD4, BCLAF1, PPIH, GTF3A, NELFB, KBTBD6, FDPS, COQ6, GNPTAB, ERCC1, UPF1, FADD, CALM3, FANCM, SURF6, RPL36, CNPPD1, RPL37, HLTF, NDUFA10, NR2C2AP, TINAGL1, NUDT16, SAMD13, RFX7, DPH3, PDXP, MRPL30, THAP3, CAPN10, CASP8, HAGHL, NADSYN1, DNTTIP2, LRRC40, P4HTM, TGM2, FBXO5, MSH2, ZNF281, NUP42, SPOP, TRA2A, MISO1, EIF4A3, RBM12B, RNF4, ATOSB, CLMB, F11R, TAF12, FAR1, DDX3X, MCEE, SERGEF, SERPING1, PABPN1, HELQ, UBE2R2, CERS5, STRADB, PHF12, FASTKD2, ZNF664, STT3A, CCT4, POLA1, ARHGAP42, MED15, RGS6, ARPC1B, CCNT2, COMMD3, HPS3, SDHAF1, PROS1, GEMIN6, ANAPC15, MRPS31, SERF2, COPS8, CNPY2, SPG7, GABRD, EIF4A1, FUBP1, CYSTM1, PCNA, GLMP, RNASEK, UBE2E2, FASTKD1, USP37, USP7, FAM91A1, NAA16, ADM, CBR4, HDGF, BBS9, HNRNPU, BIRC2, TCF3, STRIP1, CDCA5, PABPC1, HSPE1, CORO1C, PTPRG, ANKRD28, TAF1D, NPHP1, HDHD2, ZNHIT6, ZNF638, ST6GAL1, PAF1, SERBP1, NDUFAF4, TASOR, SYTL2, KCTD18, CLCN2, DRAP1, SLC27A3, RAB35, CPOX, PKIB, LSG1, NVL, GTF3C3, SLC7A6, MNAT1, SIRT6, CALM2, TPX2, BLM, FDX1, MRPS10, CLIP4, STK38, SYF2, POLK, ZNHIT3, SF3B3, NCBP2, ZC3H14, AP2S1, PDP1, HPS1, SKIC2, MIDN, KDM4B, SYNJ2BP, RRN3, UBAP2L, PRKCH, SMC3, ZNF598, IPO11, MDH1, PDCD4, PIAS4, GTF2H5, MRPS18C, EME1, PDIK1L, FLNC, PRKAR2B, DYNLL1, P2RX4, PTGES3, HSBP1L1, MTA2, SRSF8, KLF6, ZNF740, ANKRD13B, BMAL2, BOLA1, DSG2, ATF6, CPSF7, TRIM56, RMI2, UBE2M, TRIM68, PARP1, ACAA2, GLI4, WFS1, POLR2H, HTATIP2, THUMPD3, PHF1, CES2, RAPH1, RNASEH2A, SNX1, CCDC142, RPL10, SAP30, TAF11, FTH1, CCDC137, ITGA5, CEP44, SMIM20, YEATS2, MIEF1, GLT8D1, USP10, PDHB, ILF2, EIF1, NFIC, BUD13, CUL3, TNIP1, UBXN11, SNX17, SLC30A3, CENPC, WRAP53, BTN2A1, CHEK2, ZNF507, CTSH, CLCN3, MPZL2, MLF2, COA6, APLP1, PSME1, GET4, ZNF749, CSRNP2, PSMC3IP, STAU1, MSMO1, UBXN1, RXRB, PPP1R9B, TSC22D4, SPOPL, MOK, VPS35, SOCS4, SSH2, PEX1, ACP6, TNPO2, CFL1, ACO2, MRPL46, MYL6, RIF1, C1orf216, GPX8, HEXIM1, MDH2, FBXW11, PPP1CA, CPSF6, SPSB2, CDADC1, GINS2, IST1, YAP1, YIPF3, SLTM, PRDM4, BORA, GADD45A, RAB40B, METTL15, PLAU, RAB10, SPTSSA, FERMT2, UROD, DHRS4, COX16, DNMT3B, PRSS3, NELFA, FKTN, LDHB, THUMPD1, LY6E, RGS10, RBL1, UBE2Z, BRAT1, SMG8, CCDC88A, FANCG, MED12, MUTYH, MYNN, SLC39A3, ZFPL1, UNG, DENND1A, AMBRA1, CIC, MGAT1, SLC27A2, PSTPIP2, ELAVL1, HTATSF1, MAOB, PACSIN3, TRIM25, DNMT3A, CTNNA1, TRA2B, PROCR, OSBPL2, CDKN1A, SUPT4H1, USP9X, DUS4L, EDF1, EIF2AK4, ELMO3, FAM20B, SMG6, YBX1, CHORDC1, ANKRD13D, PARP9, WDR4, CDC5L, VAMP7, SLC12A6, SPINT1, UXT, DDX6, RNF14, LSM14A, UBL7, ATN1, SUPT5H, XRN1, ANK3, BDNF, PAK1IP1, KAT7, GABARAP, ARL6IP6, MPV17, SERTAD1, STRAP, USP15, TRRAP, ADO, SMG5, BTN2A2, CNOT11, ZFYVE26, SSBP4, CYB5B, UBE2L6, RTTN, TXNL1, NUP107, BCKDHB, GPR161, DENND2D, ARHGAP35, FAN1, RBL2, KATNBL1, ACBD3, SLC17A5, PIAS1, NDUFA6, SNRPD3, TUBB4B, SFSWAP, SPTY2D1, ARF6, ATP6AP2, GMPS, PARVA, POU2F1, TCEAL8, TRAPPC11, PBK, SASS6, ZDHHC7, PRKAR2A, KNSTRN, TSPAN9, RPL11, MAPK14, TAF1C, PUS3, TRAPPC13, AXIN2, PFDN5, DDX20, ZNG1B, FIGNL1, PRCC, TRIP13, PCF11, CLNS1A, RPL19, SECISBP2, GLUL, E4F1, GPATCH4, PXMP2, PHTF1, MCTP2, CHEK1, ATAT1, ZBED11, CNOT1, TJAP1, CETN2, TMEM109, CEBPB, REPS1, DAP, DDX51, TTC21B, USP1, TPRN, NPM1, UBR1, MRPS14, NARF, RUNDC3B, ATAD3A, MED4, CDC50A, TFPI, ORMDL2, PRRC2A, EIF5A2, KGD4, JMJD4, RAD23B, FGFR1OP2, DDX39A, TADA3, COG8, BANP, RBM33, EED, SLC16A5, HSD17B1, NCAPG, PALB2, PLEKHF2, AIFM1, RRAGB, KIAA0753, SRC, TAF4B, BTRC, ZSCAN32, PRPF3, AIFM2, CD83, NUP85, COQ5, SCAF11, UBR3, MFSD11, HSD17B7, ARPC3, GK5, NOTCH1, HNRNPH3, RAP1GAP2, AEBP2, UMPS, RABEP1, AFF1, MRPL1, ASF1B, CCT8, EHBP1, NRDE2, DRG1, NFX1, CHAF1B, NCOA2, PRPF4, MAP3K13, RILPL1, DDRGK1, RPS18, PAXIP1, CENPQ, PPP2R5D, ITPA, TUT7, LYSMD4, CASC3, CHD4, STX10, TMEM43, TSPYL2, DCAF15, PITX2, HOXB6, PECR, SEC63, MPHOSPH8, SLBP, FAM114A2, NUBP2, HELLS, G3BP1, RBMXL1, ZNF100, NARS2, TMEM59, WBP1L, PET100, ZNF7, WLS, SMIM8, EFNA3, IL10RB, KBTBD2, YWHAG, IL6ST, SBF1, RIGI, RPL13, SLC20A1, EAPP, DNAJC12, ARHGEF16, OPA1, TVP23B, SLC2A1, ORC4, TBP, TTC9C, ENGASE, SETX, RPS24, CKAP2, CEP89, AGFG1, TMEM63B, SEMA4D, TGFBRAP1, APEH, PRKCA, PLEKHM1, UCHL3, S100A16, DPP3, CASP6, CWF19L1, SLC16A1, VHL, TRADD, SLC35A5, ACAP3, TADA1, WDR62, WDR44, CNP, PRPS2, IRF5, RUMY4, DHX37, PEX2, MACROD1, SYNCRIP, LUC7L2, RAB11FIP4, RBM48, CCDC174, CCT2, XRCC5, PRKX, EXOSC1, RTKN, CREBBP, MRPL52, OSBPL1A, NAPG, CUX1, BRCA1, VOPP1, C11orf24, GNA11, SIAH1, REEP2, ALKBH1, S100A6, RANBP3, CIT, DAD1, RIOK3, RASA4, POMGNT1, NR1D2, PTGES2, PSMA4, MMGT1, CABIN1, SDHC, SDE2, GTF2H3, LAS1L, CENPH, SERPINH1, TMEM69, MOV10, SEC23B, KLHL9, FUT8, RFK, CMTR1, FAS, RNF220, JADE2, UBE3A, IVNS1ABP, TSEN34, NSRP1, TRIM27, BTBD2, SNRPA, SHKBP1, SMARCB1, MSANTD3, ACADM, CCNYL1, RMND1, POMP, NQO1, ZNF280D, TELO2, PFN2, MND1, CCNI, HID1, VPS8, ACOX2, BRCA2, GPAT2, NEDD4, SLC16A6, NRBP2, MAPK8, UGCG, DOHH, DVL1, CPVL, INPP4A, KAT6A, SFR1, FIS1, SMIM7, DERL1, MGAT5, FBXW5, GNL3L, PIK3R4, MAF1, GSPT1, SPAG9, NAA20, BTBD10, QSER1, DDX18, CHRNA7, SRSF10, RAD17, NUB1, SIRT5, POLR3H, KDM1A, DTD1, SCYL3, MOAP1, POLE3, ESF1, RRP15, MORC2, TGFBR2, OAZ1, TMED8, GOPC, TMEM147, ZNF76, TMEM170A, PPIB, CCDC32, CENPM, HOXB7, CPAP, TNRC6A, ANKEF1, EIF3CL, DCUN1D5, TXNDC17, ZNF592, PIGT, EYA3, TMSB10, OLFM2, GPHRB, XRCC1, ZCCHC9, SNX24, SERAC1, LSM6, CTBP2, API5, SRI, BCL2L12, HNRNPL, TEN1, PCGF1, DDX31, AP1S2, RRAGD, ZNF205, PSMB6, IGF2BP2, TRPM2, HLA-F, CDC23, ZC3H11A, AHCYL1, MIS18A, SEC24C, NT5C, GDE1, SKA3, DHX15, EIF2AK1, DGKD, ARHGAP27, BCAT2, ARF1, MST1R, PPP1R12A, TIMM44, ADNP, CLIC1, SLC25A14, COX6A1, ZNF503, ERBB3, TRNP1, TTC13, PDF, JOSD2, TRAIP, ZNRF1, KMT2A, SLC39A6, NFIX, DR1, APIP, AIMP2, RPA1, HUS1, USP54, TEX10, TCF7L2, WRAP73, PARP6, RNF7, RSF1, RPL18, IFIH1, MRPL49, HNRNPC, CCT6A, MAPKAPK3, SETD3, GAPVD1, MRPL40, CUL4B, AMZ2, CCT3, BSCL2, ATF2, LRPPRC, SLC25A3, HERC6, TAPBP, INTS6, TUBB2B, IDI1, PITPNM1, GOLT1B, EPPK1, GTPBP1, CFAP36, SLC1A5, EHBP1L1, GIN1, ATP6V0A2, TMEM132A, UBXN6, TMA7, GTF3C2, PPM1G, ADAR, SETDB1, TMOD3, TSLIG3B, STX18, PSMC3, GGNBP2, WIPI1, CENPT, GCH1, COQ10A, DFFA, TACO1, DYRK1A, DUSP2, PDZD8, ORAI1, NCBP1, WDR91, BTF3, PRPF31, PARP2, VPS4B, PAQR4, BARD1, VAMP8, ASPH, EDC4, RYBP, ANXA3, ZNF138, RPS4Y1, NDUFA8, HSD17B4, STK11, OTULIN, SUB1, EGR1, PPP1R13L, ACTR5, SGF29, CEP170, FAAP20, NR2C1, FH, GOLGA3, CDKN2D, SNTB2, RCHY1, ARPC4, NDUFAF6, EIF3C, KRT7, RGPD6, LRRC41, FRAS1, TEX261, CCDC25, CREBL2, CUL1, FIRRM, TAF9, PIGY, VAV2, RBM5, ALKBH7, QRICH1, SRSF6, HNRNPA2B1, RANBP9, CACUL1, DERA, MMACHC, TPD52L2, UNC119, MBIP, CDH3, PGLS, PRPSAP1, SLC35H1, VPS13B, SSR1, TMC5, DHX29, CCNDBP1, CDC73, KIAA0586, C2orf69, AP1M1, GNB1L, PSPC1, REV3L, DOT1L, RIC8B, DDX21, SART1, TSLIG3C, LAPTM4B, CDC40, MRS2, BRD8, PIAS2, TREX2, PSMD6, TBC1D30, TRIM26, CPEB4, WRN, ARF5, ANKRD50, MRPL33, ZNF316, MON2, GPI, SKP1, HGS, CEP250, DOCK1, TAF8, MCCC1, ATP6V1C2, TEAD1, DPM2, ATP13A2, MRI1, PRPF18, KIF14, ETV4, TMEM237, ARPC1A, RELL2, NEU3, FAT1, AK4, KIF20A, TREX1, ARID4B, URGCP-MRPS24, SETD5, TRNT1, PTRH2, DESI1, IRF2, AKT1S1, NPIPB5, ZKSCAN2, SNRNP40, FAM120A, HNRNPR, NUDT15, ATF3, EPCAM, RIOK2, PFN1, NBDY, RAB1A, FECH, SNX22, PSMA3, PSEN1, STAU2, TMCO6, ARHGEF19, ZC3H18, CDC42EP1, TTI2, ZDHHC23, HNRNPK, PYCR1, SHARPIN, TMEM52, TSC2, SPPL3, UBXN2A, NF2, TEAD4, NKTR, PTBP1, CKAP2L, RPS6, TRMT10A, ASPSCR1, PLXNA1, FLYWCH1, MEA1, DYNC2LI1, FANCD2, LRRC57, NKIRAS1, TCF12, MTPAP, RPL36AL, ENDOV, SLC35C1, PCBD1, NUCLEOLIN, KLHL21, ZNF343, CBLC, RPL22, RPL35A, SLC10A3, NDUFB9, EXO1, POFUT1, RNF6, C1GALT1, SP1, MARK2, TYK2, PDE12, PPP1R15A, RTN4RL2, PABPC4, IFT22, GALNT6, MDM2, PPOX, TCP1, ANKRD40
Column: 13100_2025_386_MOESM6_ESM.xlsx-raw_count-Gene_Symbol

Genes (64): TAF8, PAK1IP1, SDHC, SEC14L2, RPA1, LUC7L2, COMMD3, HSD17B7, MRPS31, PSMB6, COBL, TNRC6A, SLC9D1, TUBB4B, STX10, ERLIN1, RBMX2, LAS1L, IP6K1, LSG1, NAA20, OTULIN, SMARCB1, FAR1, SNRPD3, GGNBP2, ILF2, FBXO30, SRGAP2B, DDX46, RBM38, FTH1, PRKCH, ZC3H18, MLF2, PET100, NCBP1, MRPS14, USP1, TCF3, YIPF3, PPP1R12A, CBLL1, SOCS4, DAP, DHX37, TTC21B, TMEM43, TMEM237, PAQR4, RNFT2, COPS8, MRPS18C, EIF3CL, UCHL3, PBK, HNRNPA2B1, EIF3I, TMC5, NARF, NUBP2, DHFR, ATP6AP2, PSMD10
Column: 13100_2025_386_MOESM7_ESM.xlsx-ORF1p_positive_regulator-Gene

Genes (354): MNAT1, UBR1, NCOA2, CDC5L, RBM6, ATXN10, GAPVD1, FLYWCH1, TADA3, ZCCHC9, ZBTB11, UFM1, STAU1, TELO2, HELLS, TPRA1, PEX2, TMEM69, C11orf24, GTF2H3, PPP1R12A, INTS10, UBXN2B, DPH3, MPV17, COPS8, MRPL52, FDX1, FAN1, INTS6, PIGO, CIT, JAGN1, DDX31, ZZZ3, TADA1, LUC7L2, SKA3, GNB1L, TSC2, CDC40, C1GALT1, DUT, MATR3, PET100, SNRPA, URGCP-MRPS24, UBALD1, TREX1, DDX51, SRSF1, ZNF746, WBP1L, IGF2BP2, SAFB, TIMM13, NUCLEOLIN, RANBP3, PTGES3, MRPS6, TSEN34, TSPAN18, RPL37, SMG5, ACP6, STRADB, DPM2, PTP4A3, SNRNP200, SEC11C, BORA, SLC46A1, SEC14L2, NCBP1, SLC25A3, GTF3C2, CFL1, MTPAP, MFSD11, TUBB4B, ARPC3, PPP1R15A, YEATS2, IFIT5, TNPO2, TMCO6, POLR2H, TEX264, CDC42EP1, MRPS18C, LLGL2, EIF3C, VPS41, RBM34, CCT8, RAD23B, MRPS10, DRAP1, UBA3, ILF3, DHX9, PAXIP1, DHX15, CDC23, RBM33, CCDC25, MAPK14, RPL36AL, HOXB6, MAU2, THG1L, STRAP, SMPD4, TAF2, WTAP, MPHOSPH8, HSPE1, GPATCH4, TAF11, TMEM43, DOC2A, CHEK1, LDB1, ZNF638, LSM5, DCP2, XRCC1, BTAF1, SRRT, HNRNPA2B1, PABPN1, GNL3L, SCAF11, UBE2M, YIPF3, AK4, SFSWAP, MYCBP, HNRNPC, AP1M1, MID1, GTF3C3, RNF4, ARL6IP6, CCT2, GINS2, RAD54L, POLA1, RILPL1, ZNF592, SLC16A6, MAK16, COMMD9, MRPL46, RNASEH2A, UBXN6, TRNT1, NRDE2, MRS2, SOCS4, NOTCH1, PIGY, HNRNPAB, PALB2, TAF5L, GGA2, TRAPPC11, RASA4, KLF5, RUVBL2, RRP15, USP1, BLM, RPS18, GLI4, FBXW11, PAF1, RPL19, EIF4A1, VHL, CPSF6, SGF29, PELO, CALM3, NVL, AP5Z1, TBP, NDUFS4, DAP, CLIC1, ILF2, COQ10A, TRIM13, EDC3, RPL10, CBX5, RBM48, ERCC1, CREBBP, TSPYL2, MON2, HNRNPL, ESF1, ANKRD50, RBMXL1, EIF5, ZNF343, TRIM8, RPL11, MLLT10, NSMCE1, DAD1, PABPC1, OGDH, SEC23B, COG8, DDX6, NPM1, NUP85, TPX2, PSMA3, TRIM27, AXIN2, RBM15, LETM1, CCT3, SAP30, MIS18A, AAMP, HEXIM1, ING5, EXOSC1, PRPS2, NPIPB5, NPHP1, TTI2, TGFB1I1, PRRC2A, SERBP1, SLC2A1, GEMIN6, NUP50, ANAPC15, MED12, ZNF57, TBC1D5, DNAJC11, RUMY4, BRD8, SDHD, SUPT20H, PIAS2, XRCC5, SNRPD3, PHF12, IMPDH2, NAA20, TSC22D4, PCNA, SF3B1, LSM6, TAF8, ZNF101, ZNF45, SSBP4, CENPQ, TAF10, XRN1, MTFR1, FLNC, FUBP1, DDX5, HDHD2, PRKAR2A, TMA16, CTBP2, PGLS, NOP10, PHTF1, POLR3H, ZNHIT6, GSPT1, EDC4, MRPL40, TRRAP, CREB3, TXNL1, SAMHD1, NDUFA10, OPA1, FTH1, NFIC, CDADC1, ZSCAN32, ELAVL1, XPA, DCUN1D5, NELFA, DNMT3A, LSM14A, SETX, SDE2, HGS, CMTR1, TNIP1, MAPKAPK3, LSG1, CBLC, YWHAG, SPG7, CTBP1, TRA2B, ACP1, DNAAF10, AHCYL1, TAF6L, SHC1, RAD17, TAF12, RPL35A, SLC17A5, PFDN5, RAB21, HSPB1, CENPA, NDUFB10, UMPS, EIF3CL, SKIC2, PDHB, ADPRHL1, AGFG1, KBTBD2, THUMPD1, OAZ1, SLC39A6, SEC63, CBX3, SF3B3, NELFB, SKP1, NR2C2AP, TTI1, CRABP2, CYBA, CETN2, GMPS, TSLIG3B, ABCE1, STK11, TAF1C, DR1, PSMC3, PLEKHF2
Column: 13100_2025_386_MOESM7_ESM.xlsx-ORF1p_negative_regulator-Gene

Genes (196): TMEM109, TRIM27, COQ6, SNX17, ARPC3, ZDHHC23, INTS6, PRPF4, VPS13B, PHF12, MOV10, NUP107, EFNA3, TIMM13, CCT8, TMEM167B, RANBP3, GNA11, PPP1R15A, MPRIP, BDNF, COPS8, GPR161, HSPB1, TADA1, MUS81, TUBB4B, CEP89, BTF3, TPRN, CLNS1A, PCBD1, TIMM44, DENND2D, GLI4, CENPH, CCT4, NCBP1, MNAT1, BUD13, EIF3C, GDE1, YEATS2, ANAPC11, E4F1, NUP85, ZNF280D, MAF1, STYX, FADS3, POU2F1, TRAIP, KIFAP3, SERTAD1, ANKRD40, NDUFB9, TRIM26, RPGRIP1L, ZNF57, CREB1, GCH1, EPCAM, LIMCH1, COX6A1, FXR2, CBLL1, DDX51, PSME1, PRDM4, TAF2, GIN1, CDKN2D, SRRT, CTBP1, PARP2, VHL, MRPS31, WRN, KIAA0753, CDS2, NOTCH3, TEAD1, RGPD6, UMPS, KDM4B, RBL1, XPC, OGDH, PTPRG, RFC1, TGM2, EED, PPP2R1A, ZNF316, TAF5L, SPG7, ZC3H11A, CAPN10, USP7, RIPK2, PPM1G, CMIP, G3BP1, RNF4, SYTL2, DOC2A, CCT6A, BARD1, NAPG, PSPC1, UBE2L6, MPI, ZCCHC3, INPP4A, GK5, SGF29, LYSMD4, MAP4K5, AGO3, RCE1, PFN1, PTRH2, CNP, NEDD4, TNIP1, MAN1A2, ACO2, AIFM2, PITX2, NOTCH1, CEBPB, DHFR, RNF6, UBE3A, RNF220, PAK1IP1, EIF5B, SPTY2D1, CBL, DR1, PLEKHF2, TIPRL, GINS2, RPS4Y1, CCNDBP1, PACSIN3, OTULIN, PARP6, DNMT3B, TAF9, STRAP, JADE2, SAP30, MYL6, ADM, PRKAR2B, SLBP, NCAPG, KBTBD2, DNAJC11, DHX15, FAS, FH, WRAP73, AP3B1, RPL39, TELO2, MTA2, COMMD9, FTH1, YAP1, POFUT1, ALYREF, CAMK1, NPIPB5, PHTF1, CCNYL1, GPHRB, ARF5, NPM3, RPL10, FAM24B, TMEM87B, RAB11FIP4, UTP14A, SH3BP2, QSER1, OSBPL2, RRN3, SERGEF, DDX20, TRIM37, MRPL49, LY6E, MGAT1, RWDD3
Column: 13100_2025_386_MOESM7_ESM.xlsx-ORF2p_negative_regulator-Gene

Genes (157): MRPL46, SLC12A6, QRICH1, TRIM8, TTC9C, CNOT11, BTAF1, PRKAR2A, POLH, AIMP2, PLXNA1, NME2, SP1, PIAS2, PBK, SLTM, SPG7, PUM1, SRI, NDUFA10, SOCS4, PSTPIP2, CUL4B, TMEM147, COA6, STK38, ESF1, DRG1, METTL15, SLC25A3, NDUFB1, HNRNPA1, SNRPA, SPAG9, TMOD3, DNTTIP2, WDFY1, ATF6, NDUFA6, PSMD10, DERL1, ZNF100, KIF14, MARK2, ZNF76, MCCC2, WDR44, PDF, TAF9, PATL1, DHX29, WTAP, CSRNP2, NDUFAF6, TXNL1, PFN1, MOV10, SSR1, YWHAG, NDUFB10, SHKBP1, LY6E, CCHCR1, VAT1, KIF20A, ZNF205, PIK3R4, SPTSSA, FAM24B, SASS6, AHCYL1, BAG2, USP15, PTRH2, HNRNPA2B1, ERCC1, CENPQ, CCNT2, RPGRIP1L, CMIP, GGNBP2, SLC9D1, TAF10, MGAT5, YBX1, RFX7, ARHGAP42, RAB1A, JMJD4, USP9X, PCGF1, KLF6, NPHP1, EFNA3, STT3A, ZNF282, PIGC, BIRC2, KMT2A, SNRNP200, GADD45A, PCSK9, UNC119, GLI4, HNRNPU, FAN1, ORC4, PTGES2, RBM15, ARID4B, SET, TRA2A, HNRNPD, SLC35A5, TMA16, RAD23B, DCTN1, ITPA, MYNN, SPOPL, LRPPRC, SAMHD1, HEXIM1, RAD17, PITPNM1, TAF12, RPS6KB1, TEX264, RNF4, ZNF343, DCUN1D5, FDPS, CLK1, ELF2, COMMD9, XPO7, KIF1C, PAQR4, MCTP2, CCDC25, COMMD4, SNTB2, SEC23B, ASF1B, CABIN1, APEH, TTC14, PSMC3IP, BANP, KLHL9, ADO, TTC13, EAPP, MRPS31, COX6A1, OAZ1, TOB1
Column: 13100_2025_386_MOESM7_ESM.xlsx-ORF2p_lethality_regulator-Gene

Paper: PMC12829012 (part 1 of 2)
